Paper: PMC10000275 (part 2 of 4)
Source: Rummagene, which extracts columns of genes from supplementary tables. Genes are given as human symbols even where the study used another organism, and not in the table's order.

Column: AGM2-6-35-s006.xlsx-hsa-miR-203b-3p-target_ensembl
Caption: three age groups is in Figure S4 and corresponding targets are included in Table **S7**  Table S7  Click here for additional data file
Genes (874): ABCA10, ABCA13, ACAP2, ACBD3, ACER3, ACTR3C, ACVR1, ADAM18, ADAMDEC1, ADAMTS6, ADAT1, ADO, ADRB1, ADRB2, AGBL3, AGXT2, AHNAK, AK4, AKAP1, AKR1E2, ALCAM, ALDH1A2, ALDH1L2, ALDH2, ALMS1, ALOX5, ALOXE3, ANKAR, ANKRD12, ANKRD13A, AOX1, AP1S2, AP3B2, APBB1IP, APC, APLN, AQR, ARFGAP3, ARG2, ARGLU1, ARHGAP32, ARHGAP44, ARHGEF35, ARHGEF37, ARHGEF9, ARID2, ARID4B, ARID5B, ARL10, ARL5B, ASAP2, ASH1L, ASTN2, ASXL3, ATAD2, ATAD2B, ATG12, ATL2, ATP10D, ATP11B, ATP2B3, ATP2C1, ATP6V1H, ATP8A1, ATP8B1, ATPAF1, ATRNL1, ATXN2, ATXN2L, ATXN3, AZIN1, AZIN2, BAALC, BACH2, BAG5, BBS4, BCL2L1, BCL6, BCL9, BCLAF1, BEND2, BEX4, BICD1, BKGD, BMP2, BMPR2, BRCA1, BTG1, BZW1, C10orf88, CACTIN, CACUL1, CADM2, CALM1, CALM3, CAMKV, CAPN14, CAPN6, CARM1, CC2D1A, CCAR1, CCDC122, CCDC138, CCDC178, CCDC198, CCDC47, CCDC82, CCKAR, CCNK, CCNL1, CCPG1, CCSAP, CCSER2, CD164, CD40, CD96, CDKL3, CDKN2AIP, CELF2, CENPA, CENPL, CEP152, CEP192, CERKL, CERS6, CFAP263, CFAP36, CFAP43, CHPT1, CHRM3, CHRNA5, CHRNB4, CHURC1, CIP2A, CISD2, CLCN5, CLDND1, CLOCK, CLP1, CLTCL1, CMC1, CMPK2, CNOT1, CNTN3, CNTROB, COBLL1, COG4, COL4A3, COL6A6, COLGALT2, COMMD2, COMMD6, COPS8, CORIN, COX19, COX7A2L, CPAP, CPM, CREB1, CREB5, CRLS1, CS, CSGALNACT1, CSNK1A1, CTBP2, CTSS, CUL3, CWC25, DAZ3, DAZ4, DAZAP2, DBF4, DCLK1, DCLRE1C, DCTN2, DCUN1D1, DDHD1, DDX39A, DDX3Y, DDX56, DEFA5, DESI2, DHFR2, DHRS1, DLAT, DNAH2, DNAJC2, DNAJC7, DNMT1, DOK6, DORIP1, DPY30, DRG2, DSN1, DST, DSTN, DUSP4, DYNC2H1, DYNC2LI1, DZIP3, EBF1, EDN3, EFR3A, EFR3B, EGR1, EIF2S1, EIF3K, EIF4EBP2, EIF5AL1, ELAVL4, ELF3, ELL2, ELMO2, ELMO3, ELP2, ELP5, EMC4, EMCN, ENPP1, ENTPD4, EPG5, EPHA7, ERC2, ERCC3, ERCC6L, ERCC6L2, ERLIN2, ERO1B, ESRRG, ETNK1, EXOC4, EXOSC8, EXT1, FABP5, FABP6, FAF1, FAM149B1, FAM8A1, FBXL17, FBXO16, FBXO33, FBXW10B, FCRL3, FER, FGF1, FGF13, FHAD1, FHDC1, FHIP2A, FIGN, FKTN, FLG2, FLNA, FLNB, FMN2, FMNL3, FMR1, FNBP4, FNIP2, FOXP1, FOXP2, FRA10AC1, FREM2, FSBP, FSIP2, FST, FUT8, FYB2, GABRA4, GABRB2, GABRB3, GALNT1, GALNT13, GALNT16, GALNT5, GAN, GARIN3, GATAD2B, GCNT1, GEMIN8, GJA5, GK, GLCCI1, GLRA3, GLS2, GLYR1, GM2A, GMEB1, GMNC, GNAQ, GNL1, GOLGA6L4, GOLGA6L6, GOLGA8F, GOLGA8G, GOLGB1, GP2, GPAT2, GPATCH2, GPC4, GPCPD1, GPD1L, GPHRA, GPR61, GPR88, GREB1, GSPT1, GSR, GTF2E1, GTF2H3, GTF3C4, GUCY2F, GULP1, GVQW3, GXYLT1, HABP4, HACD4, HAT1, HBP1, HDIP1, HERC3, HERC4, HGS, HLA-DPA1, HMMR, HNRNPD, HNRNPDL, HS2ST1, HSD3B2, HSF5, HSPA12A, HYDIN, IFIT3, IL1A, IMPG1, INA, ING3, INO80D, INSYN2A, IPO9, IRAG1, IRAK1BP1, IREB2, IRS2, ITGA7, ITGAV, ITGB1, ITGB1BP1, ITIH5, ITSN2, IYD, JKAMP, JMJD1C, JPH4, KATNAL1, KBTBD2, KCNA4, KCNAB3, KCNH6, KCNMB4, KDM1B, KDM3A, KIAA1958, KIF26B, KIF2A, KIF3A, KITLG, KLB, KLHDC2, KLHL11, KLHL13, KLHL31, KMT2A, KPNA4, KYAT3, LAPTM5, LARP7, LASP1, LCOR, LCORL, LHPP, LHX6, LHX9, LIN7A, LIN7C, LMBRD2, LONP1, LONRF1, LONRF2, LPP, LRIT2, LRP1B, LRRC58, LTB4R, LUC7L2, LY6K, LYPLA2, LYRM1, MAGI2, MAGT1, MALT1, MAN1A2, MANF, MAP1B, MAP2K6, MAP3K4, MAP3K9, MAPK14, MAPK1IP1L, MARCHF1, MARCKS, MARK3, MBNL1, MBNL2, MBNL3, MCMDC2, MDGA2, MDN1, MED1, MED12L, MED13, MEF2A, MIB1, MIER1, MIER3, MIPOL1, MISO1, MMACHC, MMP16, MNS1, MOB1B, MOK, MON2, MPP4, MRPL50, MSH3, MSRB3, MTERF1, MTF2, MTHFD2, MTPN, MTRR, MUC17, MVP, MYH11, NAA25, NACC2, NASP, NBN, NCAM2, NCAN, NCBP3, NCOA6, NCR3LG1, NDC1, NDUFAF2, NDUFAF4, NECAP1, NEGR1, NEK9, NFAM1, NFAT5, NFIB, NHLRC2, NIPBL, NKTR, NME7, NMUR1, NOG, NOL4, NOPCHAP1, NOVA1, NR1D2, NR3C2, NRCAM, NRG3, NRK, NSL1, NT5DC2, NUCKS1, NUFIP2, NUP54, OAS2, OGA, OGN, ONECUT2, OPCML, OPRK1, OTUD3, OTUD6B, OVGP1, OXSR1, PABIR2, PABIR3, PABPC5, PALLD, PAM, PAN3, PANK4, PARP9, PAWR, PCDH1, PCDH11X, PCDH11Y, PCDH8, PCDH9, PCLO, PCP4, PCTP, PDCD5, PDCD6IP, PDE10A, PDE4B, PDE6C, PDE7B, PDIA6, PDP1, PDS5A, PEG3, PGM2L1, PHEX, PHTF2, PI15, PICALM, PIGH, PIK3CB, PIK3R1, PIK3R3, PIM3, PIP5K1B, PKHD1, PLA2G4A, PLEKHG3, PLIN5, PLXNA4, PLXND1, PMAIP1, POC5, POGLUT1, POLE, POLE4, POLR1G, POMGNT1, POU2F1, PPARG, PPIP5K2, PPM1A, PPP1R12A, PPP1R36, PPP1R3E, PPP2R2D, PPP2R5C, PPP3R2, PPP4C, PREX2, PRICKLE1, PRKCB, PRKCH, PRPF3, PRPF38A, PRPF40A, PRR23D1, PRR23D2, PSG1, PSMD1, PSMD12, PSMD3, PSMD5, PSME4, PTCH1, PTEN, PTPN22, PTPRG, PURB, PVR, PXDN, PXYLP1, PYGO1, PYROXD1, R3HDM1, RAB39A, RAB39B, RAB5A, RABGAP1L, RAD21, RAD23B, RALA, RANBP3L, RAP1B, RARB, RASA2, RASAL2, RBFOX2, RBM12B, RBM27, RBM5, RBMS1, RBMX, RBMXL1, REPS1, REV3L, RFC3, RFPL1, RFX3, RGL3, RGS7, RGSL1, RHNO1, RHOQ, RIF1, RIMS2, RIOK1, RMP64, RNF139, RNF152, ROBO1, ROBO2, ROGDI, RPGRIP1L, RPL4, RPRD1B, RPRD2, RPS6KA1, RPS6KA3, RPTN, RSBN1, RSPRY1, RTF1, RYR2, SAMD8, SANBR, SAXO2, SCFD1, SCML2, SCN11A, SCN8A, SCUBE2, SEC24C, SEC24D, SEC62, SEL1L, SEMA6D, SENP1, SERF1A, SERF1B, SERINC1, SERTAD2, SESN3, SESTD1, SETD5, SETDB2, SF3B1, SFXN1, SGK1, SGK3, SH2D1B, SH2D3A, SHCBP1L, SIK3, SIKE1, SIN3A, SKI, SLC12A2, SLC16A9, SLC22A8, SLC23A2, SLC25A15, SLC25A36, SLC25A53, SLC2A13, SLC36A1, SLC36A4, SLC4A1, SLC4A10, SLC5A12, SLC6A5, SLC9A5, SLCO1A2, SLCO1C1, SLFN13, SMAD2, SMAD4, SMAD5, SMARCAD1, SMARCD3, SMCO1, SMG1, SMIM43, SMLR1, SMPX, SNCA, SNTG1, SNX18, SNX31, SOAT1, SOCS4, SOX1, SOX6, SPN, SPRED2, SRGAP3, SRP72, SRRM1, SRSF10, SRSF2, SRSF3, SSC4D, SSR1, ST3GAL6, ST8SIA1, STAG1, STARD4, STEAP4, STOX2, STRBP, STT3B, STXBP4, STYX, SULF1, SUZ12, SYCE1, SYCP2L, SYNCRIP, SYNE1, SYNJ2, SYT10, SYTL5, TAB3, TADA1, TAF1B, TAMM41, TANC2, TAOK3, TARDBP, TBX3, TCEA1, TCF21, TCF7, TCHH, TEKT1, TENM2, TENT2, TENT5A, TET2, TEX9, TFAP2A, TFEC, THAP1, THAP6, THAP9, THBS2, THOC1, TIMM22, TIMP2, TJP1, TLK1, TLR7, TM4SF19, TMEFF2, TMEM106B, TMEM107, TMEM117, TMEM132B, TMEM14B, TMEM165, TMEM167A, TMEM167B, TMEM245, TMEM260, TMEM44, TMEM68, TMEM97, TMEM98, TNFRSF10A, TNRC6A, TOGARAM1, TOMM20, TPBG, TPRG1, TRERF1, TRIM32, TRIM37, TRPM1, TRPM3, TRPM6, TSC2, TSC22D2, TSHR, TTLL6, TTLL7, TUBB1, TUBB3, TUSC3, TWNK, TXNDC16, UBA6, UBE2G1, UBFD1, UBR1, UBR3, UBR7, UGDH, ULK2, UNC13C, UNC5C, UNC80, UQCC1, USO1, USP15, USP44, USP7, USP9X, VAPA, VCP, VPS13B, VPS41, VPS51, VPS53, VSTM4, VWA3B, VWA5B1, WASHC3, WBP11, WDFY3, WDR7, WDR93, WWC2, WWP1, XK, XPO4, XRRA1, YIPF4, YWHAE, ZBTB34, ZBTB35, ZC3H6, ZDBF2, ZDHHC2, ZFAT, ZHX3, ZIC3, ZNF154, ZNF211, ZNF233, ZNF264, ZNF276, ZNF280C, ZNF283, ZNF285, ZNF331, ZNF35, ZNF366, ZNF423, ZNF492, ZNF528, ZNF570, ZNF573, ZNF586, ZNF599, ZNF607, ZNF654, ZNF667, ZNF7, ZNF768, ZNF773, ZNF776, ZNF800, ZNF81, ZNF814, ZNF84, ZNF850, ZRANB2, ZSCAN1, ZSWIM8

Column: AGM2-6-35-s006.xlsx-hsa-miR-206-target_symbol
Caption: three age groups is in Figure S4 and corresponding targets are included in Table **S7**  Table S7  Click here for additional data file
Genes (2235): AADACL4, AAK1, ABCA1, ABCB7, ABCC10, ABCC5, ABCC9, ABCG5, ABHD12B, ABHD13, ABHD2, ABHD3, ABHD6, ABL2, ACADM, ACAP2, ACCSL, ACER2, ACOT13, ACRV1, ACSF2, ACSL3, ACSL6, ACTA2, ACTB, ACTL6A, ACTN1, ACTR3, ACVR1, ACVR2A, ACVR2B, ADAM10, ADAM11, ADAM12, ADAMTS2, ADAMTS5, ADAMTS6, ADAMTSL3, ADAR, ADCY1, ADCYAP1, ADGRA3, ADGRG4, ADGRL2, ADGRV1, ADK, ADORA3, ADPGK, ADSS2, AFF1, AFF3, AFF4, AGFG1, AGO1, AGO3, AGO4, AGPAT1, AHCTF1, AIF1L, AJUBA, AKAP11, AKAP12, AKAP13, AKAP4, AKAP9, AKIRIN1, ALCAM, ALG11, ALG2, ALPL, AMER1, AMER2, AMFR, AMMECR1L, AMOT, AMOTL2, AMPD1, AMPH, ANGEL2, ANKFY1, ANKIB1, ANKMY2, ANKRD13A, ANKRD13C, ANKRD17, ANKRD18A, ANKRD23, ANKRD29, ANKRD34B, ANKRD36, ANKRD52, ANKRD6, ANKS1B, ANO1, ANO4, ANP32B, ANP32E, ANTXR1, ANXA13, ANXA2, ANXA4, AOAH, AP1B1, AP1G1, AP1S1, AP1S2, AP2A1, AP3D1, AP3S1, API5, APOBEC3G, APOOL, APPBP2, APTX, ARAF, ARCN1, ARF1, ARF3, ARF4, ARF6, ARFGEF2, ARFIP1, ARG2, ARHGAP12, ARHGAP15, ARHGAP20, ARHGAP21, ARHGAP23, ARHGAP32, ARHGAP5, ARHGEF18, ARHGEF3, ARID1B, ARID2, ARIH1, ARK2C, ARL3, ARL8B, ARPC1A, ARPC3, ARPP19, ARRDC3, ASCC2, ASCL4, ASH1L, ASH2L, ASPH, ASPM, ASPN, ASRGL1, ASXL1, ASXL2, ASXL3, ASZ1, ATAD1, ATF1, ATF2, ATG13, ATG14, ATG3, ATG9B, ATL2, ATOSA, ATP11C, ATP1B1, ATP2B3, ATP2B4, ATP5F1A, ATP6V0C, ATP6V0D2, ATP6V1A, ATP6V1B2, ATP7A, ATR, ATRN, ATXN1, ATXN1L, ATXN7L3, AVIL, AVL9, AXDND1, AXL, AZIN1, BAAT, BACH1, BACH2, BAG4, BAIAP2, BAZ2B, BBIP1, BCL11A, BCL11B, BCL2L15, BCL2L2, BCL7A, BCL7B, BCLAF3, BCO1, BDNF, BET1, BHLHE22, BICD1, BICD2, BLCAP, BMF, BMP3, BMPR1B, BMPR2, BNC1, BNC2, BNIP3L, BOLL, BPNT1, BRAF, BRI3BP, BRIP1, BRIX1, BRWD3, BSCL2, BSN, BTAF1, BTBD8, C11orf65, C17orf78, C18orf63, C1GALT1, C2CD4B, C2CD5, C2orf68, C2orf69, C3orf70, C3orf80, C4orf33, C5orf22, C6orf120, C6orf62, C9orf152, C9orf40, CA12, CA8, CAAP1, CACNA1C, CACNB2, CACNB3, CADM4, CADPS, CAGE1, CALHM4, CALHM5, CALM1, CALM2, CALN1, CAMK1D, CAMK2D, CAMK2G, CAMKK2, CAP1, CAPN15, CAPRIN1, CAPZA1, CARF, CARMIL1, CASK, CASKIN2, CATSPERB, CAV2, CAVIN2, CBL, CBLB, CBX6, CBX8, CCDC121, CCDC141, CCDC146, CCDC149, CCDC170, CCDC32, CCDC59, CCDC6, CCDC80, CCDC88A, CCDC9B, CCER1, CCL2, CCNC, CCND1, CCND2, CCNG1, CCP110, CCSAP, CD164, CD28, CD2AP, CD37, CDC42, CDC42BPA, CDC42SE1, CDH2, CDK14, CDK17, CDK19, CDK4, CDK6, CDK9, CDKL5, CDKN2AIP, CDON, CEACAM1, CEBPZ, CELF4, CELF6, CELSR3, CENPP, CEP112, CEP152, CEP192, CEP350, CEP41, CEP44, CEP78, CEP95, CERS2, CERT1, CETN2, CFAP299, CFAP418, CFAP45, CFAP97, CGRRF1, CHAMP1, CHD2, CHD6, CHD9, CHKB, CHM, CHST11, CHST15, CHSY1, CHTOP, CITED2, CLASP2, CLCN3, CLEC12B, CLEC5A, CLK4, CLN5, CLOCK, CLP1, CLTC, CMAS, CMPK1, CNBP, CNDP1, CNN3, CNOT1, CNOT3, CNOT7, CNOT8, CNTN3, CNTN6, CNTNAP2, COG5, COIL, COL19A1, COL20A1, COL25A1, COL4A3, COL6A3, COMMD2, COMMD8, COPS2, COPS7B, CORIN, CORO1B, CORO1C, COX18, CPEB1, CPEB2, CPED1, CPLX2, CPSF2, CPSF6, CPSF7, CRACD, CRAMP1, CREB1, CREB5, CREBL2, CREM, CRIM1, CRISPLD2, CRK, CROT, CRX, CRYM, CSMD1, CSNK1D, CSNK1G1, CSNK1G3, CSNK2A2, CST9L, CSTA, CTBP2, CTBS, CTDSPL2, CTNND2, CTPS2, CTRL, CTTNBP2NL, CWC15, CWC27, CWF19L2, CXCL10, CXCL11, CXCL17, CXCL5, CXCL6, CXCR2, CXCR3, CXCR4, CXXC1, CXXC5, CYB5B, CYLD, CYP11B1, CYP3A5, CYP4B1, DAAM1, DACH1, DACH2, DAOA, DAP, DAZ1, DAZ2, DAZ3, DAZ4, DCAF12L1, DCAF8, DCP2, DCTN4, DCUN1D3, DDO, DDX17, DDX18, DDX3X, DDX3Y, DDX5, DDX55, DENND11, DENND1B, DEPTOR, DGKB, DGKE, DGKG, DGKH, DGKZ, DGUOK, DHRS3, DHRSX, DHX15, DHX36, DHX8, DIABLO, DICER1, DIO2, DIP2B, DIP2C, DIPK1A, DIXDC1, DKK1, DLC1, DLG1, DLG2, DLG3, DLG4, DLG5, DLGAP2, DLX1, DLX6, DMGDH, DMPK, DMRT2, DMXL2, DNAJB1, DNAJC11, DNAJC13, DNAJC21, DNAJC5, DNAJC6, DNAL1, DNASE2B, DOCK3, DOCK9, DOK6, DOLPP1, DONSON, DPH1, DRD1, DRP2, DST, DSTYK, DTNA, DTNB, DVL3, DYNAP, DYNC2LI1, DYNLRB1, DYRK2, DZIP1, E2F3, E2F5, E2F7, EAF1, EBAG9, EBF3, EBPL, ECM2, ECPAS, EDEM3, EDN1, EED, EEIG1, EEIG2, EFHD2, EFNA5, EFNB2, EGFR, EGR1, EHMT2, EID1, EIF1AD, EIF1AX, EIF2S3, EIF4E, EIF4E3, EIF4G2, EIF5A2, EIF6, ELAPOR2, ELF1, ELMO1, ELOA, ELOF1, ELOVL6, EML3, EML4, EMP1, EMSY, EMX2, ENSA, ENTPD1, ENY2, EP300, EP400, EPAS1, EPB41L1, EPB41L2, EPB41L3, EPB41L4B, EPC1, EPHA3, EPHA4, EPHA7, EPHB1, EPPIN, EPS8L1, ERAP2, ERBB4, ERC1, ERMP1, ETNK1, ETS1, ETV3, ETV6, EVA1C, EXOSC8, EYA4, F9, FAF2, FAIM, FAM107B, FAM13B, FAM13C, FAM149B1, FAM153A, FAM168A, FAM168B, FAM20B, FAM3C, FAM91A1, FAR2, FAT3, FBLN2, FBP1, FBRS, FBXL14, FBXO22, FBXO3, FBXO33, FBXO7, FBXW2, FBXW7, FCRL5, FER, FERRY3, FEZ1, FGD4, FGD6, FGF14, FGF17, FGFR2, FGL1, FIGN, FILIP1L, FIZ1, FKBP9, FLI1, FMN1, FMNL2, FN1, FNBP1L, FNDC3A, FNDC3B, FNIP2, FOSB, FOXA1, FOXN3, FOXP1, FOXP2, FPGT, FRAS1, FRK, FRMD4B, FRMPD3, FRMPD4, FRS2, FSBP, FSHR, FSIP1, FSTL1, FTH1, FTMT, FUBP1, FUBP3, FUT3, FUT8, FUT9, FYB1, FYCO1, FYN, FYTTD1, FZD7, G3BP1, G3BP2, G6PD, GABBR2, GABPB1, GABRA2, GABRP, GAD2, GADL1, GAK, GALNT1, GALNT15, GALNT4, GAN, GAS2L1, GATAD2A, GCFC2, GCH1, GCLC, GCSAML, GDAP1L1, GDF6, GEMIN8, GEN1, GFRA1, GGN, GH2, GIPC2, GIT1, GJA1, GLCCI1, GLCE, GLI3, GLIS2, GLMP, GLS, GLS2, GLYAT, GLYR1, GMFB, GMNC, GNA12, GNB1, GNE, GNG12, GNPDA2, GNPNAT1, GNPTAB, GNRHR, GOLGA7, GOLPH3, GOLPH3L, GORASP2, GOSR1, GPA33, GPAM, GPATCH1, GPATCH2L, GPC6, GPD2, GPR137C, GPR158, GPR3, GPR6, GPR83, GPR85, GPRASP1, GPRC5B, GPX5, GRAMD2B, GRHL3, GRIA3, GRIA4, GRIN2A, GRK6, GRM5, GRM7, GSAP, GSK3B, GTF2B, GTF2E1, GTF2IRD1, GTF3C1, GUCY1A1, GULP1, GXYLT1, GYPE, H3-3A, H3-3B, H3-5, HACD3, HACD4, HACE1, HAND2, HAO2, HARBI1, HAT1, HAVCR1, HBEGF, HBP1, HCAR1, HCK, HCN1, HCN2, HDAC4, HDAC9, HEATR5B, HELQ, HELZ, HELZ2, HEPACAM, HEYL, HGF, HHIP, HHLA2, HIC2, HIF1A, HIGD1A, HIGD1B, HIPK1, HIPK2, HIPK3, HIVEP2, HIVEP3, HLA-DQA1, HLA-G, HLTF, HMBOX1, HMCN1, HMGA2, HMGCR, HMGN1, HMGN3, HMGXB4, HNF4A, HNF4G, HNMT, HNRNPA1, HNRNPA1L2, HNRNPA3, HNRNPK, HNRNPL, HNRNPU, HOOK1, HOXA3, HOXA5, HOXB4, HOXB7, HOXB9, HOXC11, HOXC13, HP1BP3, HPS1, HPS3, HPS4, HS3ST3B1, HS6ST2, HSD17B11, HSD17B7, HSP90B1, HSPBAP1, HSPD1, HSPE1, HTR2C, HYCC1, HYCC2, ICE2, ID4, IFIT1, IFT20, IFT25, IFT52, IGF1, IGF1R, IGF2BP3, IGFBP5, IKBKB, IKZF2, IL10, IL1RAPL1, IL1RAPL2, IL21, IL3, IL33, IL5, IL6ST, ILF2, IMPACT, INHBA, INMT, INO80C, INO80D, INPP5A, INPP5F, INSM1, INTS2, INTS6, INTS6L, IP6K1, IP6K2, IPMK, IPO8, IPO9, IQSEC2, IRAG2, IRS2, ISL2, ISY1-RAB43, ITGA10, ITGB1, ITGB1BP1, ITGB3, ITGB3BP, ITGB6, ITK, ITPK1, ITPRIPL2, ITSN2, JAKMIP2, JARID2, JCAD, JMY, JOSD1, JPH2, JRK, JUND, KALRN, KANK1, KANK4, KARS1, KAT6A, KAT6B, KATNBL1, KCMF1, KCNA3, KCNA5, KCND2, KCND3, KCNIP3, KCNJ2, KCNK2, KCNMA1, KCNMB2, KCTD10, KCTD13, KCTD16, KCTD8, KDELR2, KDM2B, KDM4C, KDM5C, KHNYN, KHSRP, KIAA0040, KIAA0232, KIAA0825, KIAA1671, KIF2A, KIF3B, KIF3C, KLC1, KLC4, KLF12, KLF13, KLF15, KLF4, KLHDC7A, KLHDC8A, KLHL15, KLHL28, KLHL29, KLHL42, KLHL5, KLK10, KMT2A, KMT2C, KMT2E, KMT5B, KNOP1, KPNA1, KPNA3, KPNB1, KRAS, KRT77, KRT81, KSR2, KTN1, LACTB, LAGE3, LAMC2, LAMC3, LAMP2, LARP1B, LARP4, LARP7, LASP1, LATS1, LATS2, LCE2C, LCOR, LCP1, LDAH, LDLRAD3, LEF1, LEMD3, LETM1, LETMD1, LGI1, LGI2, LHFPL3, LHX9, LIFR, LILRA3, LIN54, LIN7C, LIPI, LIX1, LMBR1, LMO3, LMOD1, LNP1, LNX2, LOX, LPAR1, LPP, LRAT, LRATD1, LRBA, LRCH1, LRCH2, LRR1, LRRC1, LRRC26, LRRC36, LRRC37A2, LRRC57, LRRC59, LRRC8A, LRRFIP1, LRRTM3, LSM14A, LSMEM2, LUC7L3, LYLDT1, LYST, LYZ, LYZL6, MAB21L1, MAB21L2, MACIR, MACROD2, MAEL, MAF, MAGEA3, MAGI1, MAGI2, MAL2, MAML2, MAN1A1, MAN1C1, MAP1A, MAP2, MAP3K1, MAP3K13, MAP3K3, MAP4K2, MAP4K3, MAP6, MAPK1, MAPK3, MAPK9, MAPKBP1, MAPRE1, MARCKS, MARK1, MARVELD1, MAT2A, MATR3, MAX, MB21D2, MBLAC2, MBNL2, MBTD1, MBTPS1, MC2R, MCC, MCHR1, MCTP1, MEA1, MECOM, MECP2, MED1, MED14, MED26, MED31, MEF2A, MEIOC, MEIS1, MEOX2, MET, METTL21A, METTL9, MEX3C, MGAT4A, MGAT5, MICB, MICU1, MIDEAS, MIER1, MIMS2, MINDY2, MINK1, MIPOL1, MKRN1, MKX, MLLT3, MMD, MMD2, MMP16, MMP2, MMP8, MMRN1, MNT, MOG, MON2, MOSPD1, MOSPD2, MPLKIP, MPP7, MPPED2, MPZ, MPZL1, MR1, MRAP, MRAS, MRPL13, MRPL37, MRPL52, MRTFA, MRTFB, MS4A1, MSANTD2, MSRB3, MT1F, MT1G, MT1H, MTCL1, MTF1, MTHFD1, MTMR11, MTMR12, MTMR4, MTPN, MTREX, MTSS1, MTX1, MXD1, MXD4, MYB, MYCN, MYEF2, MYLK, MYO15A, MYO19, MYO1E, MYO6, MYO9A, MYO9B, MYOCD, MYT1L, NAA15, NAALADL2, NAB1, NADK, NALCN, NALF1, NALF2, NAMPT, NANP, NANS, NAP1L5, NAV3, NBEA, NBPF6, NCBP1, NCF4, NCK2, NCKAP1, NCOA1, NCOA3, NDEL1, NDFIP1, NDFIP2, NDNF, NDRG1, NDRG3, NDST1, NECAB1, NECAP1, NECAP2, NEDD4, NEDD4L, NEDD9, NEGR1, NELFCD, NET1, NETO1, NETO2, NEUROD1, NEUROD6, NEXMIF, NFASC, NFAT5, NFATC2, NFATC3, NGFR, NHSL3, NIBAN1, NICN1, NIN, NINJ1, NIPAL2, NIPBL, NKAPD1, NKX2-2, NLGN4Y, NLK, NLN, NME1-NME2, NME2, NMT1, NMT2, NNAT, NOC3L, NOL4, NOL4L, NOTCH2, NOTCH3, NOVA1, NPAS3, NPAS4, NPL, NPPC, NPTX1, NR1H3, NR1H4, NR2C1, NR3C1, NR4A2, NR4A3, NR5A2, NRAS, NRCAM, NRIP1, NRN1, NRP1, NRP2, NRXN3, NSD1, NSD2, NSD3, NSF, NT5C2, NTNG1, NTRK2, NUCKS1, NUCLEOLIN, NUDT21, NUFIP1, NUMB, NUP50, NUP98, NUS1, NUTF2, NXF2, NXF2B, NXPE2, NXPH1, NXT2, OAS2, OAT, OBSL1, OCIAD1, ODAM, OGT, OLFML2A, ONECUT2, OR11L1, OR5V1, ORC6, ORMDL1, OSBP, OSBPL7, OSBPL8, OSTF1, OTUB2, OTUD1, OTUD4, OTUD5, OTUD7A, OTX2, OVOL1, OXCT1, PABIR3, PABPC1, PABPC1L2A, PABPC1L2B, PABPC3, PABPC4L, PACS2, PAFAH1B1, PAFAH1B2, PALB2, PALLD, PALM2AKAP2, PALS1, PAM, PAN3, PANK3, PAPOLG, PAPSS1, PAPSS2, PAQR5, PARK7, PARM1, PARP11, PARVA, PATL2, PAWR, PAX3, PAX5, PAX6, PAX7, PAXBP1, PBLD, PBX1, PCARE, PCBP1, PCBP2, PCDH1, PCDH17, PCDH7, PCDHB10, PCDHB13, PDCD10, PDCD4, PDE12, PDE4B, PDE6D, PDE7A, PDE8A, PDGFA, PDGFB, PDGFD, PDHA1, PDIK1L, PDK3, PDLIM2, PDLIM3, PDRG1, PDS5A, PEA15, PEAK1, PELI2, PER3, PEX26, PEX5L, PFDN1, PFKFB3, PFN2, PGAM1, PGAM4, PGBD2, PGD, PGM2, PGM5, PGR, PHAX, PHC2, PHC3, PHF11, PHF12, PHF14, PHF2, PHF20, PHF20L1, PHF6, PHIP, PHKG2, PHLDA1, PHLPP2, PHTF2, PI15, PIAS3, PICALM, PIEZO2, PIGF, PIGK, PIGP, PIK3C2A, PIK3C2B, PIK3IP1, PIK3R3, PIM1, PINX1, PIP4K2B, PIP4K2C, PIP4P1, PIR, PIRT, PITX2, PKD2, PKD2L2, PKHD1, PKLR, PKN2, PKP2, PKP4, PLA2G4A, PLAG1, PLAGL2, PLCB1, PLCB4, PLCG1, PLEKHA1, PLEKHA7, PLEKHF2, PLEKHG1, PLEKHG2, PLEKHM1, PLEKHO2, PLGLB1, PLGLB2, PLN, PLPPR4, PLXNA4, PNP, POC1B-GALNT4, PODXL, POF1B, POGK, POGLUT1, POLA1, POLDIP3, POLR2G, POLR2M, POLR3G, POP1, POTEF, POTEI, POTEM, POU2F2, POU2F3, PPARG, PPARGC1A, PPIB, PPM1D, PPM1G, PPM1L, PPP1CC, PPP1R12A, PPP1R36, PPP1R3B, PPP1R9A, PPP2R1B, PPP2R2A, PPP2R2B, PPP2R3A, PPP2R5A, PPP4R1, PPP4R2, PPP4R3B, PPRC1, PPTC7, PRCP, PRDM1, PRDM13, PRDM16, PRDM2, PRDM5, PREX1, PREX2, PRICKLE2, PRIM2, PRKACB, PRKCE, PRKCI, PRKX, PRLR, PRP4K, PRR14L, PRR23B, PRRC1, PRSS37, PSIP1, PSKH1, PSMA3, PSMA7, PSMG2, PTAR1, PTBP1, PTBP2, PTBP3, PTCD3, PTEN, PTGR3, PTK2B, PTMA, PTPN1, PTPN14, PTPN2, PTPN4, PTPRA, PTPRC, PTPRD, PTPRF, PTPRG, PTPRJ, PTPRK, PTPRN, PTPRN2, PTPRR, PTPRS, PTPRT, PUM2, PURB, PURG, PWP1, PWWP2A, PWWP3B, PXYLP1, PYGO2, QKI, RAB11FIP1, RAB18, RAB28, RAB2B, RAB3B, RAB3C, RAB3GAP1, RAB3IP, RAB43, RAB5A, RAB6A, RAB6C, RAB8A, RAB8B, RABEPK, RABGAP1L, RAD21, RAD54B, RAE1, RAI1, RALA, RALGAPA1, RALGAPB, RALGPS2, RAN, RANBP3L, RAP1A, RAP1B, RAPGEF1, RAPGEF2, RARB, RARG, RARRES1, RASA1, RASSF8, RAVER1, RBFOX1, RBM12, RBM20, RBM27, RBM39, RBM46, RBM47, RBMX, RBMXL1, RBP7, RBPMS, RC3H2, RCAN2, RCC2, RCOR3, RDM1, RDX, REDIC1, RELCH, RELN, RERE, RETREG2, REV1, RFFL, RFLNB, RFWD3, RFX6, RGPD2, RGS22, RGS7, RGS8, RHOT1, RICTOR, RIMKLB, RIMOC1, RIMS1, RIMS2, RIMS4, RIT2, RLIG1, RLN1, RLN2, RMDN2, RMND5A, RND2, RNF111, RNF135, RNF138, RNF141, RNF145, RNF19A, RNF213, RNF38, RNF39, RNF40, RNF44, RNF8, RNGTT, ROBO2, ROCK1, RORA, ROS1, RP2, RPA1, RPE, RPL5, RPP21, RPTN, RRBP1, RSBN1, RSBN1L, RSPH3, RSPH4A, RSPO3, RTCB, RTKN2, RTL9, RTN3, RTN4IP1, RUMY1, RUMY2, RUMY3, RUMY4, RUNDC3B, RUNX1, RYBP, S100A7A, SACK1A, SAFB2, SALL2, SAMD12, SAMD13, SAMD4B, SAMD8, SAMSN1, SAMTOR, SAP30BP, SARNP, SAT1, SATB1, SATB2, SBK1, SBNO1, SBSPON, SCAF11, SCD, SCFD1, SCN3A, SCN4B, SCNM1, SDCBP, SDR42E1, SEC16B, SEC22B, SEC22C, SEC23B, SEC61A1, SEC62, SEC63, SEMA4G, SEMA5A, SEMA6D, SENP1, SEPTIN2, SEPTIN7, SEPTIN8, SERF2, SERP1, SERPINA6, SERPINB9, SERPIND1, SESTD1, SETBP1, SETD5, SEZ6L, SF3B1, SFPQ, SFRP1, SFRP2, SFXN1, SGCD, SGIP1, SGK1, SGMS1, SGTB, SH3BGRL, SH3BGRL3, SH3D19, SH3GL1, SH3PXD2B, SH3TC2, SHANK2, SHPRH, SHROOM3, SHROOM4, SIKE1, SIRT4, SIX4, SKAP1, SKIC8, SKIDA1, SLAIN2, SLC10A7, SLC11A2, SLC12A2, SLC15A2, SLC16A2, SLC16A3, SLC16A6, SLC16A9, SLC17A3, SLC17A6, SLC17A7, SLC1A2, SLC1A3, SLC22A14, SLC22A15, SLC23A2, SLC24A1, SLC24A2, SLC24A4, SLC25A1, SLC25A19, SLC25A22, SLC25A25, SLC25A30, SLC25A32, SLC25A36, SLC25A53, SLC28A3, SLC29A3, SLC2A11, SLC2A12, SLC2A13, SLC30A7, SLC30A9, SLC31A1, SLC33A1, SLC35A1, SLC35B3, SLC35B4, SLC35F1, SLC35G1, SLC37A3, SLC38A11, SLC38A2, SLC38A3, SLC38A6, SLC39A10, SLC39A9, SLC41A2, SLC44A1, SLC44A2, SLC46A3, SLC4A1, SLC4A8, SLC5A3, SLC6A1, SLC6A11, SLC6A13, SLC6A20, SLC71A1, SLC7A11, SLC7A14, SLC7A2, SLC7A6, SLC8A1, SLC8A2, SLC9A8, SLCO3A1, SLCO5A1, SLITRK1, SLITRK5, SLK, SMAD2, SMAD4, SMAD5, SMAP1, SMARCA4, SMARCAD1, SMARCB1, SMARCC1, SMARCD1, SMARCD2, SMC5, SMCHD1, SMG1, SMG7, SMIM14, SMIM2, SMLR1, SMYD4, SNAI2, SNAP25, SNED1, SNN, SNRPN, SNTG1, SNURF, SNX13, SNX2, SNX25, SNX27, SNX3, SNX33, SOCS1, SOCS3, SOD1, SORL1, SOS1, SOWAHC, SOX10, SOX5, SOX6, SOX9, SP1, SP2, SP3, SP4, SPA17, SPATS2L, SPDYE1, SPEF2, SPEG, SPESP1, SPHK2, SPIDR, SPIN4, SPINDOC, SPIRE1, SPOCK3, SPOPL, SPRED1, SPRED2, SPRN, SPRYD7, SPTBN1, SPTLC1, SPTLC3, SREK1, SRGAP2, SRI, SRL, SRP19, SRPK2, SRRM4, SRSF1, SRSF2, SRSF3, SRSF7, SRSF9, SRXN1, SS18, SSH1, SSX2IP, ST6GALNAC3, STAC, STAG1, STAG2, STAP1, STARD3NL, STARD7, STAU1, STC1, STC2, STK24, STK3, STK39, STMN2, STRADA, STUM, STX12, STX6, STXBP4, STXBP5, SUGCT, SULF1, SUMO2, SURF4, SUSD1, SUSD3, SUSD6, SUZ12, SYBU, SYF2, SYN2, SYN3, SYNCRIP, SYNJ1, SYNJ2, SYNRG, SYT1, SYT13, SYT15, SYT2, SYT7, TAB3, TACR1, TACR3, TAF5, TAFA2, TAGLN2, TAL1, TAL2, TANC2, TANK, TAOK1, TAOK3, TAS1R1, TATDN2, TBC1D10A, TBC1D15, TBC1D31, TBC1D32, TBC1D5, TBC1D9, TBCCD1, TBCK, TBKBP1, TBX18, TBX3, TCAF2, TCAIM, TCEAL8, TCEAL9, TCF12, TCF20, TCF23, TCF4, TCF7L2, TCP11, TCP11X2, TDG, TDP1, TDRD10, TEAD1, TECPR2, TEF, TENM3, TENT2, TENT4A, TENT4B, TENT5C, TENT5D, TERF2, TESK2, TEX10, TEX2, TEX30, TEX35, TEX9, TFE3, TFEC, TGFBR3, TGIF1, TGIF2, TGM3, THAP12, THBS1, THOC2, THRB, THUMPD2, TIA1, TICRR, TIGD6, TIMP3, TIPE2, TJP1, TJP2, TK2, TKT, TLE4, TLK1, TLK2, TM4SF1, TMCC1, TMCC2, TMED5, TMEM100, TMEM106B, TMEM108, TMEM120B, TMEM135, TMEM167A, TMEM178A, TMEM200C, TMEM243, TMEM254, TMEM255A, TMEM259, TMEM266, TMEM35B, TMEM39A, TMEM53, TMEM68, TMOD2, TMOD3, TMPRSS7, TMSB4X, TMSB4Y, TMT1A, TMTC1, TMTC3, TMX1, TNC, TNFRSF11A, TNFRSF1B, TNIK, TNKS2, TNPO1, TNPO2, TNRC6A, TNRC6B, TNS3, TOMM70, TOX, TOX3, TPD52L3, TPH2, TPM3, TPM4, TPPP, TPTE, TRA2B, TRAF3, TRANK1, TRAPPC14, TRAPPC3, TRDMT1, TRHDE, TRIM2, TRIM26, TRIM31, TRIM33, TRIM42, TRIM55, TRIO, TRMT5, TRMT9B, TRPC5, TRPC7, TRPM3, TRPS1, TSC22D2, TSEN15, TSHR, TSHZ2, TSPAN4, TSPAN9, TSPOAP1, TSPYL4, TTBK2, TTC3, TTC7B, TTPAL, TTR, TUBGCP4, TUBGCP5, TULP4, TWF1, TWIST1, TWSG1, TXN, TYSND1, TYW3, U2SURP, UBA3, UBAP2L, UBC, UBE2D2, UBE2H, UBE2J1, UBE2K, UBE2L6, UBE2QL1, UBE4A, UBN1, UBN2, UBQLN1, UBR1, UBR5, UBR7, UBXN10, UBXN2B, UCP2, UFM1, UFSP2, UHMK1, UHRF2, UNC119B, UNC50, UPF3A, UPRT, USF3, USP12, USP28, USP3, USP33, USP38, USP46, USP54, USP8, UST, UTRN, VAMP2, VAMP4, VASH1, VASP, VAT1, VCAN, VEGFA, VEZF1, VGLL4, VIT, VLDLR, VMP1, VPS11, VPS26A, VPS45, VSIG1, VSIG10, VSTM5, VTI1A, VWA3B, VWA5B1, WAC, WASF2, WASL, WBP1L, WBP2, WBP4, WDR1, WDR44, WDR47, WDR48, WDR6, WDR82, WEE1, WFDC1, WIPF1, WIPF2, WIPI2, WIZ, WNK3, WNT3, WSB1, WT1, WTAP, WWC1, WWTR1, XAF1, XG, XPNPEP3, XPO6, XPOT, YES1, YLPM1, YPEL2, YPEL5, YRDC, YTHDC1, YWHAB, YWHAQ, YWHAZ, YY1, ZBED3, ZBTB10, ZBTB11, ZBTB18, ZBTB21, ZBTB26, ZBTB33, ZBTB34, ZBTB38, ZBTB39, ZBTB4, ZBTB41, ZBTB6, ZBTB8A, ZC2HC1C, ZC3H12C, ZC3H14, ZC3H6, ZC3H7B, ZCCHC3, ZDBF2, ZDHHC14, ZDHHC15, ZDHHC21, ZEB2, ZFC3H1, ZFHX3, ZFHX4, ZFP1, ZFP36L1, ZFP36L2, ZFP91, ZIC4, ZKSCAN2, ZMAT2, ZMAT3, ZMAT4, ZMYND11, ZMYND8, ZNF124, ZNF146, ZNF148, ZNF185, ZNF217, ZNF226, ZNF236, ZNF239, ZNF24, ZNF248, ZNF250, ZNF26, ZNF260, ZNF264, ZNF277, ZNF280C, ZNF280D, ZNF281, ZNF326, ZNF35, ZNF365, ZNF423, ZNF44, ZNF445, ZNF474, ZNF512, ZNF516, ZNF519, ZNF547, ZNF550, ZNF567, ZNF571, ZNF580, ZNF592, ZNF597, ZNF599, ZNF652, ZNF670, ZNF711, ZNF747, ZNF771, ZNF780A, ZNF780B, ZNF789, ZNF8, ZNF800, ZNF827, ZSWIM4, ZXDB, ZZZ3
